Gene lists read by software from the paper's tables and supplementary files (Rummagene). Names were converted to human gene symbols, whatever the organism studied; row order is not kept.

Genes (13): SOX2 FOXG1 TBR1 EMX1 PAX6 EOMES DLG4 SATB2 GFAP HOPX MAP2 S100B BCL11B
Column: nihms-1529307.nxml--Primary_Antibody
Caption: + 0.1% Triton X-100 in PBS. Primary antibodies and dilutions used are specified in **Extended Data Table 2**  Primary antibodies used for immunofluorescenceCleaved Caspase 3CTIP2EMX1FOXG1GFAPHOPXKi67MAP2PAX6PSD95S100BSATB2SOX2TBR1TBR2VGluT1

Paper: PMC6906116
